Paper: PMC11343266
Source: Rummagene, which extracts columns of genes from supplementary tables. Genes are given as human symbols even where the study used another organism, and not in the table's order.

Column: nihpp-2024.08.16.24312099v1.nxml-Table_2-Gene_Symbol
Genes (45): ANLN, ARID4B, BCAS1, CD44, DDX5, DLG1, DST, EIF4A2, EIF4G2, EPB41L2, ERBIN, FGF1, FIP1L1, GLIS3, HMGN1, HNRNPH3, ITSN1, LRRC63, MACF1, MAP4, MAP4K4, MBP, NAP1L1, NCAM1, NCOA6, NDRG2, PICALM, PRDM2, PTK2, PTPN11, PTPRD, PXK, QKI, RBM39, RPL7A, SHTN1, SLTM, SMARCC2, SORBS1, SPECC1, TLE4, TMEM165, WAC, ZNF207, ZNF638

Column: nihpp-2024.08.16.24312099v1.nxml-Table_3-Unnamed_0
Genes (8): ARHGAP21, CNTN1, HSP90AA1, MARCHF1, PCDH9, SLC1A2, SLCO1A2, UGT8

Column: media-1.pdf-0-Unnamed_2
Genes (45): ADAMDEC1, ADGB, AGBL2, ANKUB1, ARMC3, C6orf118, CCDC170, CD163, CD24, CDH1, CERKL, CFAP157, CFAP299, CFAP43, CFAP45, CLXN, COL6A3, CXCR4, CYP1B1, DAB2, DNAH11, DNAH3, DNAH9, DNAI3, DYDC2, FNDC1, IL5RA, IL7R, IQGAP2, JCHAIN, LRAT, LYVE1, MCM10, MRC1, MYLK3, OSMR, PGR, PHEX, RSPH4A, SFRP2, SFRP4, SPAG17, SPAG6, SPATA18, VWA3B

Column: media-1.pdf-1-Unnamed_2
Genes (44): ADGB, ALOX5AP, ANGPT1, ANXA1, C6, C8orf34, CD163, CD24, CDCA7, CFAP100, CFAP45, CFAP54, CIMAP3, CLXN, CP, DNAH11, DNAI3, ECM2, FAM216B, GBP2, GMNC, GPR34, GPR65, GPX8, HGF, IL5RA, JCHAIN, LMNTD1, LPAR4, LRRC71, MS4A6A, PLBD1, RASSF9, RGS22, RNASE2, RTP1, S100A10, SCIN, SPAG17, TGFB2, TLR8, TOB1, VIM, WDR38

Column: media-1.pdf-2-Unnamed_2
Genes (46): ADGB, ANXA1, C1orf87, CAPSL, CD163, CD24, CDCA7, CFAP100, CFAP107, CFAP126, CFAP43, CFAP45, CFAP52, CLXN, CYBB, DNAH11, DNAH5, DNAI3, ECM2, F13A1, FAM216B, FAM81B, FCRL5, FOLR2, GMNC, HGF, JCHAIN, KIAA2012, LOC102723407, LPAR4, LRRC9, LYVE1, MAP3K19, MRC1, MS4A4A, MS4A6A, PCDH18, PDPN, RASSF9, SLC47A2, SPAG17, TGFB2, TGFBI, TMEM125, VSIG4, ZDHHC15
